Source: Rummagene, which extracts columns of genes from supplementary tables. Genes are given as human symbols even where the study used another organism, and not in the table's order.

Genes (12): CD14, CD22, CD28, CD34, CD4, CD5, CD80, CR2, ITGB2, ITGB3, KLRD1, PTPRC
Column: fvets-11-1533729.nxml-Table_3-Antigen

Paper: PMC11758460
